Paper: PMC3409310
Source: Rummagene, which extracts columns of genes from supplementary tables. Genes are given as human symbols even where the study used another organism, and not in the table's order.

Column: v1.xml-Table_1-H_sapiens
Genes (31): NSL1, SPC25, NUF2, CENPE, CENPL, CENPM, HJURP, CENPH, CENPX, RACGAP1, DSN1, INCENP, CENPO, CENPT, NDC80, CENPK, CENPS, CENPI, CENPA, NPM1, CENPP, ITGB3BP, CENPC, CENPN, MIS18BP1, CENPB, KNL1, CENPQ, SPC24, MIS12, CENPW
